Paper: PMC7792223 (part 1 of 2)
Gene lists read by software from the paper's tables and supplementary files (Rummagene). Names were converted to human gene symbols, whatever the organism studied; row order is not kept.

Column: 12864_2020_7329_MOESM9_ESM.xlsx-Table_S25-Additional_file_44_Table_S25_Methylation_levels_per_CpG_site_for_females_in_time_point_2_and_3_within_the_genes_of_which_qPCR_data_is_available; 12864_2020_7329_MOESM9_ESM.xlsx-Table_S26-Additional_file_45_Table_S26_Methylation_levels_per_site_for_females_in_time_point_2_and_3_within_the_genes_of_which_qPCR_data_is_available; 12864_2020_7329_MOESM15_ESM.xlsx-Sheet1-Unnamed_1; 12864_2020_7329_MOESM45_ESM.xlsx-Sheet1-Additional_file_45_Table_S26_Methylation_levels_per_site_for_females_in_time_point_2_and_3_within_the_genes_of_which_qPCR_data_is_available; 12864_2020_7329_MOESM14_ESM.xlsx-Sheet1-Additional_file_14_Table_S7_Number_of_CpG_sites_found_within_candidate_genes; and 1 more
Caption: showed a significant change in methylation between time point 1 and 2 (Δ1,2) and 3**9**  Additional file 9: Table S2. CpG sites that showed a differential change between time point 1 and 2 in either RBCs, liver or in both tissues
Genes (6): B2M, SDHA, HSPB1, PRKCA, NR3C2, RPL19

Column: 12864_2020_7329_MOESM22_ESM.xlsx-Sheet1-Additional_file_22_Table_S11_Genes_that_significantly_change_across_time_points_in_hypothalamus
Caption: data and 529,717 CpG sites that were covered by the liver data. We identified **22**  Additional file 22: Table S11. Genes that significantly change across time points in hypothalamus
Genes (53): TIMELESS, DYNLT3, SQLE, SLC5A3, BCL11B, NELL1, CADM1, FRMD8, VWA5B1, CALN1, FXYD2, GRHPR, CAMKK1, CANX, MBOAT2, BHLHE40, PLTP, RPH3A, LAMC3, NRXN1, PKN3, ARHGEF9, EIF1AX, FMOD, AGPAT5, USP43, AKAP5, SLC2A13, LOXL3, MRPS6, RASSF2, GJC2, KLHL30, ERFE, GGCX, GLCE, RGS6, SET, SLC25A42, USP2, CYRIA, SCN4B, ALG13, DAAM2, IL12RB1, RAB33A, KCNH5, NFIC, SLC22A4, PRNP, ACVR1C, TARS2, KCNAB2

Column: 12864_2020_7329_MOESM12_ESM.xlsx-Sheet1-Additional_file_12_Table_S5_Genes_covered_by_tissue-general_and_tissue-general_changing_DMS_or_both
Caption: In total 3350 unique great tit genes (Additional file **12**)  Additional file 12: Table S5. Genes covered by tissue-general and tissue-general changing DMS, or both
Genes (2434): TICRR, TM2D2, USP28, LRRC75B, NR1H3, ATP6V0A1, FBXO31, EN1, ZDHHC4, NKPD1, IPMK, REXO1, RNF208, SOX1, TMEM81, EREG, APOA5, ABI2, B4GALT5, GLI1, HOXB13, FBXO16, SKOR1, EXOC6, TAL1, KIF12, PDIK1L, PDSS2, PSMB4, DENND1A, VPS8, CADPS, EIF4G3, MRPL9, GSE1, NHERF4, ZNF687, PPP1R15B, GRK6, PSMD3, ATN1, SLC16A2, AMIGO1, CREB3L2, PTPN7, B9D2, NECAP2, RBM19, SNRPA1, NEUROG2, PDYN, CNGA4, FBXL7, USP34, SEZ6, DNAJB13, GTPBP3, NOX1, NCAN, ZNRF1, NOS1, EHBP1, HADHA, STAMBP, NACAD, PAX6, NRXN1, MAP2K2, CUX1, EPOP, WNT1, ITGB4, ZBTB7A, ATP8B2, EPHA8, IFITM5, TEK, HSPB8, MUC1, TBX21, IL17B, SCMH1, RPH3A, SEC24D, NRXN3, SF3A1, NAT10, AGTRAP, PLCL1, TRPM8, SLC16A6, RAB11FIP1, MYDGF, SLC39A3, EXOC4, BSND, PBK, PML, EPHA2, RALY, GPX2, UIMC1, WLS, FCSK, TOP2A, GFRA2, NPRL2, JUP, ARID3B, STK11, TAGLN, SGSH, CCDC142, ZNF831, ARHGEF10L, ALDH4A1, FRAS1, HHATL, SYAP1, CHCHD2, B4GALT7, RPL38, IGSF9, CPTP, USP39, SMYD3, NEUROD2, MDGA1, ARL8A, SPATA2L, ATP13A2, DPH1, NCKIPSD, FKBP10, LACTB, IGBP1, TTC12, CDK5, COL9A2, G6PD, MAPKAPK3, TMEM59L, WFDC1, CHMP7, RNF222, SNX29, UTP14A, PEAR1, WDR70, PREB, TIMM10B, PPP1R42, KCNC4, ARMC6, NCOA5, TRAF4, CCDC12, MYO1A, FUCA1, PRPSAP1, GJC2, ZSWIM5, FIBCD1, WDR54, GFAP, G6PC1, TMEM51, MLLT6, KPNB1, MORF4L1, MAP2K6, DHX30, CSK, DNAJC5, EPS8L2, SAMD12, LINGO3, SBK1, ACSF3, DAZAP2, MEST, TEPSIN, TCF7L2, WDTC1, KIAA0513, HECW1, NR4A2, GDAP2, HMGCL, CHRND, MCMDC2, LHPP, GAA, HOXA3, GC, SCARA5, ADRB3, SAMD11, CDX2, TPD52L1, CLCN7, TKFC, BTBD10, RAB7B, LSAMP, PEX11G, SLC38A10, BCAN, ARSJ, FHIP1B, VASN, GDPGP1, EFNA2, NEK8, WHRN, MAPRE3, PPP1R35, ALDH2, ZNF276, MOGAT2, XRN2, RPL26L1, RNF126, ASMT, KAT7, TNC, DRC4, SLC66A1, PPP2CB, NKX2-6, MLST8, FKBP6, CPLX2, DYNLT3, GATD1, CHTF18, ABCA7, B3GALT1, SMARCC1, MORC2, HINFP, PRKAG1, OTX1, CD80, KSR2, DCTN1, MRPL24, PAPPA, ITGA2B, TERF2, BTBD17, GOLT1A, TRIM45, C1QL1, CASP9, UNG, PDE2A, RAB11B, NSD1, MALL, APLNR, TGFB3, PATL1, VANGL2, GALR3, ARID5B, IMMT, DZANK1, IL23R, PARP11, BLTP2, PRPH, SFTPC, ABCG1, CSTF2, CARD8, PSMD14, HOXB1, CLGN, ZPR1, RNF2, PTH1R, CLSTN2, MRTO4, UBQLN4, UCN3, TCHP, TMEM127, MREG, PLEKHN1, SEMA4A, SYCE2, PLCD3, DDB1, BORCS8, ALPK3, PREX2, FZD3, FGF5, SYF2, KCNA10, TRIM9, LRRC14, CLK3, GRPEL2, TRAF7, HMCN2, GLCE, RTN4RL1, POLR1B, RAB5C, TLCD3A, CRLF1, CAMP, NDUFAB1, ANKRD13D, MFGE8, NFASC, BUD13, IL1RAP, CDKN1A, HNF4A, MACROD2, CLIC6, CAMKV, MOGS, G6PC3, FANCM, SIRT6, NCKAP5, PPP1R1B, VPS53, TAGLN2, TRIM46, INCENP, IRF5, DAZAP1, SKIDA1, DOP1B, PHKG1, METTL27, TYRO3, FDXACB1, STX3, ASB3, TIMMDC1, SGPL1, ECM1, SLC6A19, SPTB, LBX2, METTL14, SMAGP, RAB15, NCS1, SNRPD3, POGLUT1, BCORL1, TIPE1, PAQR7, RAB10, PKDCC, ARNT2, JAKMIP3, HAPLN2, ATP5F1D, SETD2, H6PD, PLEKHH3, OBSCN, KLF12, TARS2, ATRAID, POU3F2, GAREM2, TAS1R3, SLC26A11, ARL4C, LRP1, SH2B3, SPATA16, RHOA, SF3A2, CMKLR1, GRIK3, BAP1, NID2, ANTKMT, UCKL1, ZNF652, TMEM222, AAAS, HRH1, RIC8A, TMT1A, APOC3, ALKBH5, EEF1A2, KIRREL3, SYNJ2BP, IP6K2, CNTNAP1, CD6, RNF44, MSI2, TBX4, CCS, PITPNB, ZC3H18, NF1, POU2F3, GNAI3, MGAT4D, MARCKSL1, SLC22A31, MYOZ3, PITRM1, AHCYL2, EWSR1, ST3GAL6, SYNRG, ZBTB5, MAST3, COL16A1, TMPRSS13, DNMT3A, DLK2, ECHDC3, NPTX1, HCK, CGREF1, ANGPTL4, RHOV, ADD2, UPF1, B4GALNT4, DMTN, APBB1, PLXNA2, HAPLN4, TMEM106C, LIN28B, RPS27, GPATCH3, NCAPH, SEMA4G, ZMYND11, ILKAP, MAP1LC3B, CCDC157, NDUFAF8, SNX27, HLF, RRP8, SASH3, SNX33, LLGL1, ECI1, DBNL, BAK1, UCK1, THY1, DIP2B, NDEL1, PLEKHM1, FCHSD1, ARSG, CRYBA4, ANTXR2, ST3GAL2, DDB2, ARHGAP45, MIER2, COXFA4L2, WARS2, NIPAL4, ASB18, TMEM109, RPL11, AKAP17A, DAAM2, SLC25A1, ZDHHC23, SLC18A1, NAA40, TFAP2A, MEF2A, NSFL1C, IGSF21, WBP2, P2RY4, SBNO2, ZNF142, WNT5B, ADAM15, TNPO1, MIS18BP1, UBL7, SATB1, EEF2, EFEMP1, MTCH2, DLX5, AMH, CCDC86, SLC25A34, NOC2L, SVIL, ENTR1, CDK20, BIN3, NCOA6, LCT, DIRAS3, CARNMT1, FOXC1, MYRF, DYNLT4, APEH, PHC1, LRRTM4, CD276, GPATCH8, SLCO2B1, TTC31, CAD, STRIP1, HYCC1, PRR15L, PCSK4, CMTR1, NRN1L, RHOBTB2, RASAL1, UBALD2, P3H4, MCF2L2, ZC3H3, TGOLN2, ZNF414, SPMAP2L, ITPKB, OSGIN2, DPP9, STRA6, SHC1, CCT6A, SLC2A4RG, PAAF1, AP3B2, MTG1, DDOST, CARNS1, CHTOP, MAP7D1, HEXA, MAN1B1, CD5, KANSL2, KLHL40, IDO2, OBSL1, MTMR4, ACAD10, WNK2, IBA57, OXTR, SESN2, ANKS3, NAAA, SFMBT2, AMER1, MSL1, MVD, RAMP1, DAB2IP, GABRB3, JMJD1C, RAB24, UBE2D1, SYNC, ZNF592, AHNAK, CPZ, DCAF1, NELFB, ST14, NCAM1, CDH4, KLHDC7A, SART3, TCF24, TGIF2, LMBR1L, FANCA, PTPA, ZMAT4, NEMP1, GRAMD1B, TP73, NUDT17, ALKBH2, TRIM35, ADAMTS10, CEP68, BAIAP2, FGF13, C1QTNF5, ADGRG1, USP36, EIF4B, OST4, ITGA3, INO80B, BCL2L14, GPR61, TMEM198, TRIM54, PRELP, ANKRD11, DPM3, CALU, MXD1, CREB3L3, OLFML3, TIMP2, UBAP2L, MYL10, FLVCR2, COL8A1, ERMN, REEP6, MINDY1, AZIN2, CTRC, PALM, GABRA3, ADAMTS5, CFAP206, CREB3L1, RBFOX3, CSPG5, PCDH1, CHST3, SPHK1, NDOR1, C1QTNF1, DLX4, RHCG, FAAH2, SEMA3B, CCNYL1, RPS6KA1, WWOX, PLXNA1, EVA1A, TYSND1, TET1, SELPLG, FAF2, SDAD1, MLLT1, SCN4B, FOXP4, FLII, DBNDD1, AGBL5, FKBP1A, PHB1, PAM16, NECAB3, TBX3, PREX1, NUP98, SIX2, SLC5A6, MEIOB, SETD1B, CDH5, PRKCB, BSN, LRRN1, HAP1, RADIL, KANK1, CDC42EP4, FXYD2, PDX1, ELL, MAML3, GRB7, MEPCE, UNC5B, PRDM16, ANKRD34C, MIEF2, ANKRD24, LINGO1, ARAP3, TMEM138, ESPN, SYTL4, PORCN, CORO1C, RNF150, GNG13, TSPAN1, ACACA, SAYSD1, CSF3, ATP2B4, ALX4, DDX31, HM13, CHRNG, HCN3, AUTS2, PXDN, CACNG4, ROBO2, RPL13, DENND2D, ARPC1B, KLF8, CCDC127, FKBP11, HUNK, KMT2D, WWC1, EPHB1, RAPH1, DOK3, HOXA2, RASL10B, IL12RB1, CNTN4, NPTX2, BARHL1, MAMDC4, RNPEP, PLAAT1, SNX21, PTDSS2, RAB44, LRRC55, TRAF3IP3, CDT1, ILK, GDPD5, CYTIP, CDH15, S100A13, FMO1, KCNT1, NEURL2, RBBP4, ARPC1A, TMX2, RAB13, SLC30A2, PIK3R5, DLGAP2, KCNN3, NLRX1, TRIM8, RSL1D1, ACACB, TIMELESS, TATDN1, MYOG, DMRTB1, ARRB1, LRGUK, CBL, CCDC78, SLIT1, UAP1, DIP2C, GPR179, IGF2BP1, JAK1, SYT7, LAMTOR2, TMPRSS12, PIAS4, PKP1, SMCR8, S100A1, PARP3, FAM76A, RUNX1, SPDEF, LGR6, CEND1, ASTN2, SNUPN, SLC35D1, MRPS35, EDC4, PDLIM2, GLMP, CORO2B, SLC5A3, REEP1, PMP22, LARP4, ATP8B1, TTC38, ACTL6B, SLC39A11, DDX42, PCSK7, DNAJC18, CDH23, ABHD15, CTNND1, GATAD2B, AIP, BRINP2, YJU2, RCC2, ATP5MC2, NXPE3, SMTN, PMPCA, ALPK1, ZBTB16, PFKM, TMEM214, SGIP1, NCLN, FEM1B, FTSJ1, CAMK2A, LRBA, PHACTR4, DNTTIP1, PAOX, MED16, TTYH2, ANKRD35, DRD4, OLFML2B, SLC17A9, PROB1, AXIN2, RBPMS, VPS4A, TIMM44, FTSJ3, NHSL3, MERTK, RND3, TFIP11, ELMOD2, DUSP23, RPS6KL1, SSRP1, PNOC, MZB1, CALN1, SPEN, SRPX2, CFAP74, RPUSD1, FBXO47, SARM1, PTPRE, HP1BP3, SPRY3, CES2, PES1, UBE2C, RPL35A, ANKRD16, GPN2, SAMD4A, PIGC, TPRN, CELF6, NRF1, CELA3B, PTCH2, UBE2K, ACOT11, NBEAL2, YPEL2, DNAI2, CCT3, SLC6A8, FLT3, GRM7, MYBPH, TSC22D3, HSPB7, HOXC13, CADM1, LMF1, PCIF1, PSMG3, TAC3, LZTS1, HK2, GATA4, CYGB, HIPK1, THOC3, CTSA, IGHMBP2, ECHS1, MAPK8IP1, SSH1, RAPGEFL1, TNIK, UNC13D, OSTF1, CASC3, ONECUT2, PIK3R3, TUBGCP2, MAPRE2, CRYBB1, OSBPL2, RAB6A, SRGAP1, PHETA1, SOX21, RPS27L, ZFPM1, DRG2, CABP4, CSNK1G2, CTNNA3, LOXL2, FBLN2, CAMKK1, NHSL1, R3HCC1, TXLNA, BLK, TCF7L1, DYRK3, ATXN2, TINAGL1, LYPD6B, VAMP7, SUMF2, PRSS55, TRIM29, MAB21L2, DNAJC12, GPSM1, ID1, MECR, CBX8, ENTREP3, SLC12A5, MAP1S, LMTK1, TAOK1, CORO7, SEMA5A, M6PR, MOV10, TIAM1, PI4KB, PAX2, GRID2IP, HIVEP3, TNFRSF25, CACNA1H, CAP1, NOX5, WDR3, MED17, ZHX1, CBX4, PLIN1, VTN, UBA7, THUMPD3, DTX1, PRELID1, SLC6A7, SEC14L2, PLEKHA6, BRICD5, FXYD6, HIC1, VPS37C, BCAS3, DSCAML1, FASTKD3, FZD5, GMDS, TMLHE, ABCC10, ADGRG6, CNN2, APEX1, AICDA, LRRTM3, SDK2, COL7A1, CLDN3, ITPR3, IKZF3, KLHL24, PTBP1, CNKSR1, NMRK1, CORO1B, ASB13, EXOC3L2, SETD4, PEX6, CEP131, SNTA1, PKD2L1, CPNE2, SLC4A4, IGSF9B, HK3, RXFP3, SLC35A2, KDF1, SH3BP4, GABARAPL1, ADAM19, CMIP, DENND4B, RAPGEF1, TNRC6A, BTBD18, HECTD4, FOXL2, ATG7, MPV17L2, TMEM132A, ELP3, OTX2, PHOSPHO1, KIF13B, PLP2, ANKRD13C, CYSRT1, E4F1, CSNK2A1, RBM22, FKBP9, HPS4, WNT6, AK2, HOXB5, CACNB3, FECH, MAX, SH3PXD2B, CBARP, NR2C2AP, FERMT2, TM6SF2, NDUFB9, ANKRD17, TRPV4, SIDT2, PIANP, CHAC2, PDS5A, CCDC88A, RHPN1, CHURC1, APOA4, PLEKHG3, AKNA, CASTOR1, PIEZO1, FAM110D, MYO1C, FRMD6, MAK16, CDK2AP2, PRUNE1, RNF26, NDUFV1, ADAMTS3, PLTP, EMID1, BTBD2, AMN, NEK6, PPDPF, ADRM1, PACSIN1, RPRD2, SP1, PRPF6, ARHGAP35, LHFPL6, CHD5, NIBAN2, SLC5A11, CYRIA, LATS2, RARRES2, SEMA3G, EIF2S2, ACOT8, DNAJC17, ADAM11, MDGA2, TNFRSF4, MED13, KLHL17, SLC60A1, SCN3B, USP24, TMEM201, LARGE2, GABRE, MYL2, NPTN, STIM1, AATF, BEND2, MAPK4, UBTF, MTSS1, RSRC1, ENOX2, TMEM119, BOLL, SLC26A9, TUBG1, CHEK1, PYGL, UROD, TMEM82, GRAMD1C, SORBS3, RNF157, NOL9, TMEM184A, PEX16, RFXANK, BBS9, PTPDC1, WDSUB1, DNAJA3, SNAI1, TUBB3, APMAP, KCND3, LAMTOR1, PRR29, SRRD, RASSF2, TSPAN9, SIK3, SPP2, TMEM39B, THBD, EDC3, HPS3, ELFN1, ASTN1, ADPRS, ATP6V1E1, STX6, ACAA1, FRMD3, PTX4, PTPRCAP, LAMC3, MAP3K12, RAD54L2, TTC7A, ANKRD54, REG4, ACKR5, THRAP3, MAP3K4, PIN4, TOX2, ARID3A, MCM6, NR0B2, HEY2, MEF2B, PPP1CA, SP7, WNT2B, DLGAP4, BCL6, POLR2E, CHRNA10, TMC5, ABCA13, GCDH, SCAF8, RBBP5, LRFN5, CCNT1, IFT43, ENTPD1, UBE2F, THBS3, CFAP45, PTP4A3, CACNB1, KANK3, CD93, BET1L, PAPPA2, PLK3, NCOA3, WDR45, SLC39A14, FOXD3, VPS9D1, RBM15, FARSA, B9D1, FBXO42, CHADL, VPS51, DGCR2, BCL2L11, ENGASE, C1QA, TRIM63, METRN, XKR7, CYFIP2, REM1, TMEM234, ATRN, RIN2, SUCO, FOXJ2, ACKR1, FLNC, LRP1B, ATG9B, TMEM167B, PCDH12, BIN2, POM121, OMP, GCC1, MYCL, NRG2, YKT6, GIP, DUSP26, ZC3H13, FHAD1, BCL9, SCUBE3, LZTR1, DDN, PSMC3IP, SLC9A1, FLI1, RELL2, ABHD11, MRPL45, NT5C3A, UBE3D, SCAMP2, PROM2, RASIP1, LRRC7, HOXD4, FRMD4A, ARHGEF2, SDHB, DSCAM, ISG20L2, WNT9A, ZBTB47, SRP72, PLEKHA2, HNRNPM, ZNF76, SHMT1, IP6K1, PALB2, PAX5, SLC6A9, SLC4A2, ATP2C2, NHSL2, ARHGEF5, SNPH, RPS15, ADCY6, TFEB, PLEKHM2, ISYNA1, CCDC137, MRPS15, FEZF2, NUAK2, NDRG3, L3MBTL2, MGMT, PKNOX2, SDK1, MSRB1, HLX, HTR3A, STXBP1, PAFAH2, EIF3L, COG1, HSPA12A, PANK4, SNAPC4, DR1, THRA, CALML4, FAIM2, MST1R, SMTNL2, ABCG4, GIT2, SHISA6, BACH2, MFAP3, PIP4P1, TMED6, ATP6V1B2, RHBDF2, CD79A, CACNA1C, LIN28A, DBF4B, ARHGAP26, C1QB, SPICE1, LMNA, CNTF, NCKAP5L, COL27A1, IL13RA2, NCF1, PHF13, RFC5, TOPAZ1, SOX12, INTS3, AGPAT5, DLST, GLOD4, ASPHD2, UBTD2, AMOTL2, MLX, OSGEP, ASIC1, RAD9A, RGS8, SCN2B, CNTN2, CTSE, NGFR, DEF8, COG8, CNOT12, FAM222A, CLU, DEF6, KLHL21, NOTCH2, WBP1, TXNDC11, ATP6V0E1, SYVN1, APC2, MRPS6, LRRC10B, NUDC, HAPLN3, ZBTB49, SOX13, PTGES3, GATA1, GAL3ST1, ABI3, CABP7, BAHCC1, CHST1, EIF4H, PTPN6, SAR1A, ADRA2A, AMOT, TLE2, GRHPR, ATCAY, FAF1, CDK12, ARF3, ATF1, AGO4, DROSHA, DUSP10, SIMC1, GPRC5C, AIFM1, DUS3L, ZBTB46, ESS2, RBFOX1, LDHD, TNNC2, CMC2, GATA5, ACBD4, CAPZA1, ARL9, NR2E3, ADM, USP2, TENT5B, CNPY2, PKM, DRC7, NAPB, NEURL1B, RPS6KB2, PCBP2, RAB11FIP5, UNC5A, FAM167A, FABP3, PIAS1, APOBEC2, RBM24, HOXB2, SMIM24, GPR174, TANGO6, EXTL3, HOXB9, AUP1, PHF12, ALG9, PLEKHG5, RHBG, SDC3, CCR10, CPSF7, PDIA2, ARPP21, BRF2, TMEM161B, NPLOC4, CD3E, SPRY1, MYBBP1A, CCDC33, CSF3R, ZRANB3, CASZ1, PITPNM1, SUGP2, GNGT2, ANGPT4, TACC1, PTPRU, CRABP2, UACA, CERS1, NATD1, RGS11, CPSF4L, NKAIN1, GIT1, RFX2, RSPO4, FOXN2, CBX2, ARR3, NHLRC4, CUX2, BAZ2B, DHDDS, PDAP1, HOXA7, STK35, ZC3H6, FBXL4, TCF7, ITSN1, TAF10, DRC9, MAFB, PIM1, MFRP, P2RY6, TOR1AIP2, FOXF1, CDK10, RNF213, CADM3, KIF5C, PPT1, WT1, NOTCH1, ACSS1, UNK, COL2A1, CCDC183, IFT80, HSPA12B, FBH1, FIGN, NTRK1, SGSM1, PKP3, GNG2, KHK, EFNB1, PSKH1, TWF2, SKAP1, SFXN5, TMEM238, CRYBA1, INTS11, GNG12, SH3GL1, BARX1, LMO1, TBX5, FSCN2, PPM1L, RETREG3, TRAFD1, NTNG2, PTTG1IP, CBFA2T2, MTX1, STT3A, MRS2, PRKAB2, NOL4L, NKX3-1, ADRA1A, GALNT17, LAPTM5, FAM171A2, DNAJC5G, LIME1, FAM163A, GADD45A, RALGAPA2, GBX2, CAPZB, SELENOM, ADORA2B, XPR1, RPTOR, MED24, RBM46, NT5C3B, PDZD2, ABTB2, CYSTM1, USP48, STARD8, HDDC3, IRF4, SEC11A, LRRN2, VDR, NCOR2, PYGO2, PMVK, PSMC5, PERM1, STMN1, NUP93, PAIP2, CLSTN1, SIGIRR, GALE, TLX1, ARRDC2, CAPN5, RAP1GAP, RAB1A, GNAI2, PLPPR3, SEMA6C, EIF1, MBD5, HTR4, SYNPO, PPP1R9B, MED6, ULK3, PPA1, PIWIL2, EFNA4, TPX2, TLX2, ABCB8, MAPKAP1, LARS1, GNAT1, AQP2, SDCBP2, CAMKMT, MXD3, HOXA5, PDF, PTPRS, CSNK1A1, EFHD2, RAB11FIP3, PSME3IP1, LYPLA2, MXRA7, PTGS1, PITX1, XPNPEP1, KIF23, CA4, NRN1, EMC1, NDUFS5, CDH1, CNPY3, NOP56, NR2E1, IFI30, GAS2L2, KLHL30, FMNL2, INKA1, ALX3, KLC4, RPH3AL, HDAC6, MDM4, KIF1C, GDE1, TRIT1, PLEKHB1, MGAT4B, ACP2, MRPL2, CCP110, BMP1, SLC2A2, ZIC2, RNF122, MYT1, LOXL3, PBXIP1, HS3ST2, OPN1SW, SEMA3D, CCL20, KLHDC8A, NR4A1, RETSAT, GID8, USF3, DCDC2, FOXA2, FBRSL1, TBX2, PBX3, ARL3, DLG3, HOXD3, IFRD2, FGF17, TRIM3, SNN, TNRC18, FDPS, KAT14, PALD1, PMEPA1, TGFB1, TNS2, TSPOAP1, OPTC, NTMT2, EN2, FOXO6, OPCML, LRCH4, GHDC, ARHGAP32, ERBB2, HNF1B, LHX3, PAFAH1B2, CIAO2A, RACK1, AMMECR1, CIB1, DNAAF2, VWCE, SLC38A3, ZDHHC9, AGBL2, KCNH2, TSPEAR, PRSS57, PRDM8, RRM1, MPL, RARA, NFIC, EMILIN1, MAPK8IP3, EIF3I, TCF15, DNMBP, RNF19B, PGGHG, WNT10A, FKBP8, SERINC2, RALYL, SELENOS, PRNP, PDPR, TBKBP1, DSTYK, RNF24, PDLIM7, GNMT, GRN, SLC13A2, AGRN, TIMM22, PDK2, KIF7, BHLHE40, IDH2, ITGA11, AP3D1, HOXA4, MDFI, ZNF777, VAC14, SSTR5, SSH3, GJD3, G0S2, MTA3, XPO6, AQP10, MGLL, SEZ6L, ANP32A, SCARF2, ERGIC1, PCSK6, SSBP2, RXRA, ANPEP, ARHGAP23, HAX1, COPG2, EXOC8, DBN1, APOBEC4, CACNA1G, CAV3, STX8, LRRFIP1, FNBP4, CHRNB2, MMP28, CGRRF1, USP19, NFYC, ESPL1, CD40, MED19, ASXL3, CACNA1B, CELA1, PTCRA, EIF3K, JAML, AFG2A, CRYAB, PKDREJ, DRAXIN, DELE1, SMARCD1, ELAPOR1, CHMP6, DAO, MTMR8, ZMYND10, B3GALNT1, CIAO2B, AMHR2, TACC2, CAMK2D, NCOA2, EMX1, KCNK15, FASTK, MN1, USP30, AUNIP, P2RX3, CDKN2C, AKAP1, GTSF1, PTPN23, ADAM8, ACTG1, EPHB3, TMEM258, TSFM, TMEM50B, ASH1L, CABP2, ASXL2, CSRNP3, ERFE, PAX7, PAK5, GNG7, SOX7, WDR89, SMARCD2, EPB41L1, GLIS2, MYLK2, C1QTNF8, SPG11, GCK, GAD1, ACSBG2, GLP1R, CCDC42, SCD, HTRA2, DTX4, KLF15, CCKBR, S100A16, SH3TC2, NUDT8, COL18A1, GRM4, UBE2H, MKNK2, GRIFIN, DDR2, TASOR2, FEN1, TMCC2, UBA52, HDAC5, IL12RB2, GALK1, MESP1, DNM3, PPM1E, TCF3, BCOR, UNC93B1, SH3RF2, NUP160, ADAMTSL2, DPEP1, PHPT1, LEKR1, ETV7, TCF21, RAI1, ASIC4, BCL11A, PPP1R37, SZRD1, NMB, RGS5, PGP, SEMA7A, PPARGC1B, CLSPN, ARHGAP44, UBE2QL1, FMNL3, GEMIN4, TAMALIN, UNCX, PRPF40A, CHST13, ECSCR, HCRT, DQX1, CDH22, LRATD2, LMAN2, NUDT18, ANAPC1, MVK, PRPF19, FGF2, SLC23A1, CLRN3, WIF1, ARHGEF17, NKX2-5, CDH18, UBE2Q1, ATF7, PCOLCE, KCNJ16, PTH, LGI3, NR1D1, ZCCHC14, NUDT6, NAGLU, SYT12, SIN3A, CPNE7, NPHP4, RBPMS2, TBXT, FBN3, CLN6, SLC45A4, MOXD1, MRPL35, SNRNP27, SP2, MAPK9, MIMS2, PEBP4, FGFRL1, TUBAL3, HERPUD2, APP, CCM2, CRTC1, C2CD4C, RNF152, ASS1, TCF20, MAP2K3, DLL4, ZDHHC18, CFAP70, TMEM35B, ILF2, MFAP2, PLP1, SVBP, TUBA3C, SAMD10, PCP4, FAM222B, TENM4, DDX52, DCST1, GPR75, CSMD2, CDHR4, STIL, HSD11B1, AXIN1, DAGLA, EVI5L, ACVR1C, MRRF, MYO1F, INSRR, DHH, WSCD2, ADGRG4, TYW2, RNF215, URM1, ZNF710, GPC3, R3HDML, TFAP4, GDF1, SDHAF2, FHIP2B, SENP1, AGAP1, HES1, DOT1L, TRIM28, CERS2, OTOF, PPFIA4, ETV3, PIK3R2, TTF2, ZP1, NFE2L1, CLCNKA, LAMA5, CHST12, LFNG, MRPL48, MACF1, PTPN9, RHOC, RNF114, TEKT2, JPH3, HPSE2, BMP4, PCBP4, HMGCS2, SLIT3, HCN4, DNAJC28, CRYBG2, TGM2, DDX41, TBPL1, ITGB1, HADH, CHMP1A, ADGRG3, TTI1, SLC35B1, SETDB1, ARRDC1, MMP11, DHDH, CAMSAP1, IL15RA, SMPD1, ASB12, SLC41A3, SPAG5, OSBP, ADGRA2, CCDC25, GLOD5, PRSS56, DLX6, NF2, PLEKHM3, PHYHIP, ADAR, SDHA, POMC, MYO9A, ZBTB17, MIEN1, PEF1, PCSK9, NET1, NIP7, INPP5J, KCNQ4, COMP, NRARP, MTCL2, SPSB1, FAAP100, KIZ, SLC25A44, ARHGDIG, MPP3, GSS, ZNF423, WSB2, ATXN1, ACP6, MTFP1, PLCD4, ARAP1, PRRC2C, POU6F1, PAX1, CCDC40, FMN1, VSX2, SNAPIN, HR, CNTFR, UTRN, RNF223, LASP1, GDF15, SLC45A3, UGT8, CCM2L, TRAF3, DCP1B, KXD1, CPOX, MTMR3, MBNL2, FAM168A, ARFIP2, HSD17B7, ZDHHC5, RPL3L, CARMIL2, ERC1, RCAN1, SREBF1, KIF18B, DYSF, AKR7A2, PHRF1, PPARD, RGS6, MISP, SOX9, GAS2L1, NMT1, ZBTB39, SLC45A2, OSCP1, CAMKK2, AOC1, OCSTAMP, ADAM9, MARS2, METTL25B, NEDD4L, SNRPE, IGFBP4, WSCD1, ENTPD4, EIF4EBP2, BATF, SSTR4, PIK3C2B, COL1A1, FSTL3, DLGAP3, TOP3A, MRPL34, TMEM132C, LDB2, TBR1, JADE3, NFKBIZ, ARHGAP17, GRK2, SLC46A1, MRPL1, RARB, FICD, SNTB2, CHD7, ARHGAP36, SERBP1, POLR3D, CPLX3, VHL, SELENOH, ARID1B, TRIP4, SH2B2, NPR1, XPNPEP2, TMPRSS4, SIRT1, PARM1, ARHGEF37, SH2D5, TMEM115, PHF2, MAF1, NEXMIF, MYMK, TSPAN10, NMBR, PGF, PHLDB2, YTHDF2, MRPL10, SPG7, SCAP, ATG101, ANAPC2, DNAAF19, PDE4C, MSS51, MPV17, NMRK2, RRN3, PTEN, YARS1, OVCA2, MIDN, RBBP6, CCDC191, CTXN1, LYSMD4, HOXA6, QSOX2, CRTC2, MEF2D, CHST15, IKBKG, GPR142, PCGF1, CSF1, SMARCA4, HARS1, ZFHX3, DCX, RGS14, OLIG2, FGF1, NSUN5, ASCC1, CTNNBIP1, WWP2, SPOCK2, SFN, SIDT1, MPEG1, ZC3H11A, NELL1, KALRN, COASY, TTI2, PHF21A, ASIC3, SSTR2, PCYOX1L, HSD17B1, PKNOX1, CTTNBP2NL, SPECC1, ABHD14A, ABCA12, BTBD19, MPZL3, CACNA1E, JMJD6, RCC1L, DACT1, DIRAS1, PAN2, ATP5F1B, SCNN1B, WDR18, PRR7, TMBIM6, GSR, TXLNG, NAB2, USP43, TMEM120A, S100A14, STAC3, ADGRB2, ALPL, CHST14, INTS9, ZMAT5, CS, SPEG, ACCS, AGPAT1, SMG6, TRIM7, MTFR1L, CPLANE2, EMC7, MROH7, TMEM216, SEMA6B, RAB26, RAB3GAP1, ZNF511, FOXE3, DLX3, TRIM33, ASB8, BCKDK, HDAC9, KIAA1614, TNFRSF18, GBA1, KCNH4, WNT3A, PSMD13, MAP6, ZBTB48, CERCAM, CANX, EXD3, BICD2, ANO9, ERCC6L, RALGAPB, BAZ2A, CCDC85A, TBC1D10A, TMIE, CDC42SE1, KRTCAP2, APOA1, CELF5, SULT4A1, WDR77, EIF4EBP1, DES, ARHGAP39, KIF5B, DPYSL5, PNPLA1, BTC, EPB41, SEMA4B, SMAD6, OSBPL7, IL17C, BCDIN3D, PPL, TMEM132E, STARD3, INPP5A, MYOCD, MOB3A, UBE2Z, CANT1, SHISA4, CEP41, NUP155, TPM1, PDE4B, KCNAB2, AP5Z1, TMEM209, MGAT5B, TNMD, RIPOR1, TIE1, TRIM37, NOBOX, CCDC63, RBM6, SLC44A2, SIGLEC1, SBF2, MTHFD2L, POMT1, ERLEC1, CACNA2D2, DDA1, SLCO4C1, HSPB2, ZNF593, NTN1, SRSF11, GLTP, GJC1, HTATIP2, FGF18, HES4, U2AF1, TSPAN6, DAPK3, OSBP2, HS3ST6, PQBP1, RAB3A, STMN4, PARP6, LNX1, UBE4A, DUSP8, TWIST1, FNDC5, BMP3, LOXL1, PHGDH, SRRM4, SLC12A9, IRX6, MYL3, CNNM1, POLE2, RELT, CCDC102A, KCNJ3, EXTL1, RUSC1, GDI2, EBF1, ZC3H12D, MTHFSD, MYO15A, TENM3, STAT6, ISCU, PGPEP1, ANAPC5, GPKOW, RASAL2, KCNH5, MRPL38, TLE3, SHROOM3, AIFM2, EPN2, EFNA3, TPST2, CACNG3, MAPKAPK2, GZF1, CASKIN1, GALNS, RDH8, EGR3, ZNF469, SFPQ, KLHDC4, KIAA1755, RSRP1

Column: 12864_2020_7329_MOESM12_ESM.xlsx-Sheet1-Unnamed_1
Caption: In total 3350 unique great tit genes (Additional file **12**)  Additional file 12: Table S5. Genes covered by tissue-general and tissue-general changing DMS, or both
Genes (823): NUDT8, USP39, SNUPN, MZB1, ARPP21, CCDC12, S100A13, G6PC1, XPR1, NET1, NRXN3, TRIM7, SUGP2, DDX52, TMEM132C, MEF2B, NRF1, RAB24, OSBPL7, ATRN, RFXANK, TACC2, HCN3, ADAMTS10, LYPLA2, SIGIRR, LRRC55, SSTR5, TBX2, SKAP1, PRKCB, BLTP2, CBARP, ACTG1, LOXL2, IP6K2, TMEM127, NDUFV1, HEY2, S100A16, LRRN1, LRRC7, CPLX3, TIAM1, FUCA1, PHC1, RBFOX3, CLN6, CUX1, SMARCC1, LAPTM5, BIN2, PCSK4, RFX2, AUTS2, MPEG1, MAP1LC3B, NCAPH, PPP1R15B, ASB13, GSE1, ATN1, GCC1, FMNL3, MTMR4, NFIC, RBBP6, CHST12, PROB1, SLC44A2, TMEM106C, RAB3A, CHCHD2, UTRN, DYSF, CHST3, DNMT3A, HSD17B1, KIF7, NPLOC4, FLII, HTRA2, RGS11, CORO1C, TENT5B, PDF, ZNF276, VDR, NUP160, SLC9A1, EIF4H, RPL38, ATRAID, AIFM2, CD93, LGI3, COG8, ANAPC2, PPP1R37, SEMA7A, BORCS8, LARGE2, ZBTB46, RNF222, AKAP1, TTC31, MYCL, ARHGDIG, MRPS35, PATL1, TMEM81, AP5Z1, MTFP1, SNRPD3, RBBP4, CHST14, MAPK9, STIM1, UBA52, PEF1, EIF1, CORO2B, RXFP3, UBL7, ALG9, IFI30, HARS1, DROSHA, MTCH2, PAX6, GHDC, NDEL1, CS, SCARA5, PES1, POMC, PIN4, RASIP1, C1QTNF1, UCN3, IGF2BP1, IGSF9, AMOTL2, GRAMD1B, ANKRD24, GJC1, ASCC1, ATF7, CCP110, BSND, NDUFB9, NTRK1, SSTR4, SAR1A, ETV3, SBK1, HSPB7, CCT3, KLF12, GALK1, CDH4, SMARCA4, PRELID1, SDHAF2, BCAS3, BACH2, TMEM132A, RGS6, USP30, SAMD12, PAFAH2, HECTD4, B4GALNT4, SLC45A2, UBTF, ARMC6, FSCN2, BAHCC1, CDK5, ASB8, SLC39A11, PTH1R, MRPL35, RELL2, TMCC2, IL15RA, PDPR, DENND4B, NFE2L1, FANCA, NCKIPSD, ATP13A2, ALKBH2, YKT6, ASIC3, CNGA4, TAMALIN, DELE1, DAZAP2, HOXB1, AGRN, COASY, FAAH2, LOXL3, VASN, NCS1, EMC7, MED16, HIVEP3, MORC2, KIF23, KIF5B, DIRAS3, ETV7, PCSK7, SPATA16, BCL2L14, EXOC8, SLC5A11, PPP1R9B, ADCY6, PDK2, SYNRG, FMNL2, COXFA4L2, PTPN6, PHOSPHO1, PRKAB2, RND3, LZTS1, TOP3A, RCAN1, PPM1L, MDM4, EXOC4, PIK3C2B, TCF20, TMBIM6, ITPR3, ARID3B, COPG2, NCKAP5L, AGBL2, TMEM138, ZBTB39, MLLT6, SYT7, TWF2, FAM222B, SMPD1, DIRAS1, PML, OSBP, CCKBR, SIRT6, CELA1, LYPD6B, TPRN, DDB1, RCC2, VPS37C, PACSIN1, CYRIA, FEM1B, PDE2A, SLC39A3, FBLN2, UNK, AZIN2, ATP5F1D, MFAP2, SMARCD1, VPS9D1, MLLT1, IMMT, TRAF4, CNPY2, DAPK3, APEX1, G6PC3, MAPK4, AIFM1, EPHA8, G6PD, ANKRD13C, HAP1, CASKIN1, UNC13D, CD6, WDR77, PFKM, PIK3R5, SELPLG, NEK8, IGSF9B, RHCG, SLC23A1, RAB11FIP5, SP7, MPV17, DNAJC18, NOP56, EEF2, OSBP2, KCNH2, SDK2, AXIN2, MEF2D, PCDH12, NUDT18, KLF8, GATD1, STK11, ERCC6L, CEP41, RSRC1, GTPBP3, TMEM59L, SENP1, PAX5, ADAM11, SKOR1, ULK3, DHH, CDK10, ACACA, ITGB4, CLU, ARID1B, NKPD1, EXTL1, FDPS, APLNR, WBP1, TRIM33, TLE3, MLX, GRB7, EFNA2, SCAMP2, LRRC75B, NIP7, CRYAB, SYNC, LAMC3, CDH22, ZP1, GRM4, PREX1, WLS, PAX7, GALNT17, GRID2IP, CEND1, NFASC, PREB, CANX, AMOT, DCTN1, DUS3L, SLC5A6, SEC14L2, TMLHE, NR4A1, ENTPD4, SH2B2, LOXL1, LINGO3, SLC30A2, ITGA3, INPP5A, ASH1L, REEP6, B3GALT1, FDXACB1, KSR2, TNRC18, HOXC13, PEX16, PI4KB, CDH1, TYRO3, SFN, MACF1, FOXA2, TAGLN, KCNH4, PLEKHM1, TERF2, AUP1, VAC14, SPRY3, NUDT17, GDE1, RUSC1, SHISA6, SPATA2L, MRRF, STRA6, LARS1, SMAGP, RAB6A, CDH23, NHERF4, PIK3R2, SP2, PAX1, FBXO47, VPS4A, GLIS2, COL18A1, NELL1, MOGS, RBM15, CD276, PRPF40A, NHSL1, CGREF1, CAMP, TRIM54, OTOF, FHIP2B, GFAP, GLCE, SETD1B, SLC4A2, ST3GAL2, AAAS, MYO1F, PDZD2, FKBP8, SETD2, CCT6A, OMP, SNTB2, MTA3, NCOA2, CFAP70, EVI5L, MARS2, LAMTOR2, ADD2, ISCU, NPHP4, ITGB1, NMRK2, TRAF7, MAPK8IP1, TIMELESS, ABCG4, DNAAF19, MEST, PAN2, SESN2, PRPF19, IPMK, NPR1, KLHDC7A, CABP7, KCNAB2, ELP3, LMBR1L, PCSK9, SPAG5, FHIP1B, TKFC, DNAJC5G, CCNT1, KANSL2, HSPB2, ARHGAP45, PHGDH, NPTX1, RAB5C, NSD1, ABI3, COL1A1, SNAPIN, INTS3, NHSL2, MRPL34, SIN3A, TAGLN2, PTGS1, MDFI, TMIE, MPV17L2, SHMT1, CIAO2B, NCAN, PKNOX2, WSCD1, CSK, ITGA11, TMEM119, PREX2, NAA40, TOX2, NHSL3, HCRT, FBXO16, RBM24, TCF7L1, REG4, UNC5B, ZNF831, APC2, PTEN, NBEAL2, BMP1, RBBP5, AOC1, GPC3, ARHGEF2, FRMD3, NRG2, TNFRSF18, FOXF1, LRRC10B, DTX4, APP, MTSS1, PHACTR4, PLXNA1, RALGAPB, CTNND1, AK2, ZCCHC14, ATG101, TINAGL1, EPB41L1, HR, VANGL2, MRPL2, LAMTOR1, CAPN5, TATDN1, PHF12, CHD5, SPEN, MED13, POGLUT1, CNN2, TMEM109, CDKN1A, PAAF1, POLR2E, STAC3, ANKRD16, THRA, MFAP3, UNG, PHF21A, MYBBP1A, ANAPC1, INSRR, CCDC25, CACNB3, CAMKK1, TRIM63, FGF17, CACNA1H, HAPLN4, FAAP100, TMEM216, SMG6, FAM168A, CLCNKA, PPA1, PNOC, P2RY6, PEAR1, CCDC142, CHTOP, ANKRD35, STX3, CCDC86, RNF208, NECAP2, NEUROD2, CAD, ADAMTS5, ILF2, THBD, ARRB1, NAGLU, RPH3AL, MAF1, USP24, HMGCL, SPOCK2, FCSK, TTYH2, RNF150, SULT4A1, MERTK, FAM76A, DHDH, PCP4, GDI2, ZBTB17, ADGRB2, MTHFSD, PHKG1, PAM16, DPH1, CNTF, MXD3, RHPN1, ASIC1, S100A1, STX8, GNAI2, ANP32A, IGSF21, RASAL2, PHLDB2, PAK5, TEK, ARAP3, RAB44, KHK, ELL, PLCD3, SIDT2, OLFML2B, INO80B, CCS, COL16A1, GNAT1, SMCR8, FCHSD1, ARHGEF17, TIMMDC1, LIME1, NR2C2AP, TEPSIN, SEMA6B, NMT1, VWCE, HIC1, KIAA1614, PLCD4, MDGA2, ZNF142, TAC3, SEZ6, PDIA2, BTBD17, SPDEF, DNAJB13, LRP1B, SRSF11, TNC, PBK, FBH1, CSPG5, ITGA2B, PIP4P1, XRN2, B4GALT5, AXIN1, TTC7A, KMT2D, NID2, STX6, S100A14, ATP6V1E1, HDAC5, PDS5A, GNGT2, JPH3, TMC5, ACVR1C, FOXP4, M6PR, DNAI2, SLC2A4RG, CES2, STMN4, SFTPC, TASOR2, SUMF2, FZD3, RBM19, CRYBG2, CORO7, DBNL, PLEKHA6, AKNA, ZNF777, CD80, UBQLN4, HMGCS2, REEP1, LRGUK, SAMD4A, RTN4RL1, PKP3, LIN28A, SCN3B, MAP1S, ABCB8, MED24, SLC38A10, CBL, SART3, FOXO6, ZC3H3, GAL3ST1, BCL2L11, CYSRT1, TRIM35, TMED6, ACACB, SSH1, TRAFD1, CCDC33, MRPL48, SMIM24, DMTN, UBE2K, GPN2, LMF1, WHRN, SOX13, FBN3, ALDH4A1, NOTCH2, DLX3, CD5, NDUFS5, KIZ, CSNK1A1, PLPPR3, KXD1, HS3ST2, B3GALNT1, ATP6V0A1, ATXN1, TRIT1, ERBB2, ZBTB16, MIEN1, SNRNP27, MIEF2, ACTL6B, PIAS4, ARHGAP26, MSS51, EPS8L2, OSGEP, GABRB3, NLRX1, PLIN1, DACT1, MRPL10, MXD1, RNF223, SEMA5A, NSFL1C, HOXB2, CNTN2, CRLF1, GALE, SEMA6C, TYSND1, ZNF652, TANGO6, SDHB, PTBP1, PLEKHB1, MAST3, DDA1, KCNQ4, PLXNA2, DR1, ZDHHC18, PIAS1, ACKR5, RADIL, PDE4C, NOTCH1, HOXB9, ZNF687, PPARGC1B, PNPLA1, TCF7L2, KLC4, TMEM51, BARX1, PCSK6, FNBP4, C1QTNF8, ARHGAP39, RPTOR, ENGASE, NOX5, GPATCH8, NDUFAF8, SZRD1, SH3RF2, NF2, ARHGEF10L, LBX2, MYO1A, KIF18B, STAMBP, TBXT, FGF18, NF1, KIRREL3, TBX21, IFITM5, PTPN9, TICRR, NR4A2, KCNA10, HDAC9, CFAP45, LASP1, CALML4, WSCD2
